Gene lists read by software from the paper's tables and supplementary files (Rummagene). Names were converted to human gene symbols, whatever the organism studied; row order is not kept.

Genes (7): CCL2, CCL5, TLR4, CD68, GAPDH, HAVCR1, IL6
Column: ijms-22-01627.nxml--Gene
Caption: Foster City, CA, USA, and nuclease-free water. The primer sequences used are shown in **Table 1**  Primer sequences used for real-time PCR assaysKIM-1IL-6MCP-1RANTESTLR4TGF-β1CD68GAPDH

Paper: PMC7915942
